Paper: PMC12711199 (part 4 of 5)
Source: Rummagene, which extracts columns of genes from supplementary tables. Genes are given as human symbols even where the study used another organism, and not in the table's order.

Column: elife-101619-supp1.xlsx-Table_D-Unnamed_20
Genes (111): ADPRS ASF1B ASPM AURKA AURKB BGN BIRC5 BUB1 BUB1B CACNG2 CAPZA1 CCNA2 CCNB1 CCNB2 CD248 CD74 CDC20 CDC25C CDCA2 CDCA8 CDK1 CENPA CENPE CENPF CENPK CENPU CEP135 CEP55 CKAP2L COL4A2 DEPDC1 DLGAP5 E2F7 E2F8 ESPL1 EVA1B EXO1 FAM111A FAM111B FNDC3B FOXM1 FSTL1 GAS2L3 GNG12 GTSE1 H2BC11 HJURP HLA-DRA HMMR IFT56 INA IQGAP2 IQGAP3 IRX5 KIF14 KIF18A KIF20A KIF23 KIF2C KIF4A KNL1 MELK MOV10 MSN MYL12A NADK NCAPG NCAPH NDC80 NEIL3 NEK2 NUF2 NUSAP1 ORC1 PARVG PBK PCLAF PIMREG PLAT PTGFRN PTTG1 PYGL RAD54L RPL3 RRM2 SDF4 SGO1 SGO2 SHCBP1 SKA1 SLC25A48 SMS SPC24 SYDE1 TACC3 TK1 TMBIM1 TMSB4X TNFRSF11B TOP2A TPX2 TROAP TTK TXLNA UBE2C UNC79 WDR62 WEE1 XKR8 ZNF217 ZNF367

Column: elife-101619-supp1.xlsx-Table_D-Unnamed_22
Genes (110): AMER3 ARHGAP11A ASF1B ASPM AURKA AURKB BGN BIRC5 BUB1 BUB1B C6orf15 CACNG2 CCNA2 CCNB1 CCNB2 CD101 CDC20 CDC25C CDCA2 CDCA8 CDK1 CENPA CENPE CENPF CENPK CENPU CEP135 CEP55 CHEK2 CKAP2L CLIC1 CMTM6 COL4A1 DLGAP5 DTL E2F7 E2F8 ESCO2 ESPL1 EXO1 FAM111A FAM111B FOXM1 GAS2L3 GJC1 GTSE1 H2BC12 HJURP HLA-DMA HLA-DPB1 IL9 IQGAP3 KCNK3 KIF14 KIF15 KIF18A KIF20A KIF23 KIF2C KIF4A KIFC1 KNL1 MELK MKI67 MYO1F NCAPG NCAPH NDC80 NEK2 NSG2 NUF2 NUSAP1 PBK PCLAF PIMREG POC1A PRC1 PTTG1 RAD54B RAD54L REEP4 RER1 RPL4 RRM2 SDF4 SERPINA5 SGO1 SGO2 SHCBP1 SKA1 SLC30A7 SLC66A1 SMC4 SPC24 SSH3 TGIF1 TK1 TMEM71 TMSB4X TNFRSF11B TOP2A TPX2 TRNAU1AP TROAP TTK UBE2C WEE1 XKR8 ZNF217 ZNF367

Column: elife-101619-supp1.xlsx-Table_D-Unnamed_24
Genes (65): ANLN AUNIP BIRC5 BUB1 CCNB1 CCNF CDC20 CDC25C CDCA2 CDCA5 CDCA8 CDK1 CENPA CENPH CENPK CENPL CENPM CEP55 CHEK1 DEPDC1 DLGAP5 E2F2 E2F8 EME1 EXO1 GAS2L3 GGA3 GINS1 GNL2 HJURP HMMR HNRNPL HROB KIF11 KIF2C KIFC1 MRTO4 NEK2 NOP58 NUF2 PCLAF PLK1 PLK4 RAD54L RBM17 RPL5 RPLP2 SF3A3 SGO1 SGO2 SMARCD1 SMNDC1 SPAG5 SPATS2 SPC25 SPDL1 SRSF9 SSB SUV39H2 TICRR TOP2A TPX2 TRIP13 ZNF207 ZWINT

Column: elife-101619-supp1.xlsx-Table_D-Unnamed_26
Genes (123): ARHGAP11A ASPM ATAD5 AUNIP BIRC5 BUB1 BUB1B CCNA2 CCNB1 CCNF CDC20 CDC25A CDC25C CDC45 CDC6 CDCA2 CDCA3 CDCA5 CDCA8 CDK1 CDT1 CENPA CENPE CENPF CENPH CENPI CENPK CENPM CEP55 CHEK1 CIP2A CKAP2L CSNK1D DENR DEPDC1B DLGAP5 DTYMK E2F8 ECT2 EME1 ERCC6L EXO1 FANCD2 FANCI FBXO5 FOXM1 GAS2L3 GINS1 GTSE1 HELLS HJURP HSPA14 INCENP KHDRBS1 KIF11 KIF14 KIF15 KIF18A KIF18B KIF20A KIF23 KIF2C KIF4A KIFC1 KPNA2 LMNB1 MAD2L1 MCM10 MCM2 MCM8 MED8 MELK MKI67 MTFR2 MYBL2 NCAPD2 NCAPG NCAPH NDC80 NEK2 NUF2 OIP5 OLA1 ORC1 ORC6 PARPBP PBK PCLAF PLK1 PLK4 POLQ PPHLN1 PRC1 PRR11 PTTG1 RACGAP1 RAD51 RAD51AP1 RAD54L RBM17 RPL27A RPS8 RRM2 SGO1 SGO2 SKA1 SKA3 SPATS2 SPC25 STIL TICRR TOP2A TPX2 TRAIP TRIP13 TROAP TTK UTP11 VPS26A WDHD1 WDR62 XRCC2 ZWINT

Column: elife-101619-supp1.xlsx-Table_D-Unnamed_28
Genes (71): ANLN ARHGAP11A ARHGAP15 ARHGEF6 BIRC5 BUB1 BUB1B CCNA2 CCNB1 CCR2 CDCA2 CDCA3 CDK1 CDKN3 CENPE CKAP2L DEPDC1 DEPDC1B DIAPH3 DLGAP5 ECT2 ESPL1 EXO1 FOXM1 GTSE1 H2AZ1 HJURP HLA-DMB HLA-DPB1 HMMR HROB IL16 IRF8 KIF11 KIF14 KIF18A KIF18B KIF20A KIF20B KIF23 KIF4A KNL1 KPNA2 MAD2L1 MTFR2 NCAPG NEIL3 NEK2 NUF2 NUSAP1 OIP5 PIMREG PKMYT1 PLK1 PLK4 PRC1 RACGAP1 RRM2 RUMY2 SGO1 SGO2 SKA3 SLAMF1 SPAG5 STEAP2 TACC3 TESPA1 TPX2 TTK WDHD1 ZWINT

Column: elife-101619-supp1.xlsx-Table_D-Unnamed_30
Genes (121): ARHGAP11A ASF1B ASPM AUNIP AURKB BIRC5 BRCA1 BTLA BUB1 BUB1B CCNA2 CCNB1 CCNB2 CD200R1 CD74 CDC20 CDC25C CDC45 CDC6 CDCA2 CDCA3 CDCA5 CDCA8 CDK1 CDKN3 CENPA CENPE CENPF CENPU CENPW CEP55 CHEK1 CIP2A CKAP2L CLSPN DEPDC1 DEPDC1B DLGAP5 DSCC1 DTL ERCC6L ESCO2 ESPL1 EXO1 FBXO45 FOXM1 GIMAP7 GTSE1 H2AZ1 HASPIN HELLS HJURP HLA-DRA HMMR HROB IKZF1 IL16 INCENP IRAG2 KIF11 KIF14 KIF18B KIF20A KIF20B KIF23 KIF4A KIFC1 KNL1 KPNA2 MAD2L1 MCM10 MELK MKI67 MTFR2 MYBL2 NCAPG NCAPG2 NCAPH NDC80 NEK2 NUF2 NUSAP1 OIP5 ORC1 PARPBP PCLAF PIMREG PKMYT1 PLK1 PLK4 PRC1 PRR11 RACGAP1 RAD51 RAD51AP1 RRM2 RUMY1 RUMY2 SCIMP SGO1 SGO2 SKA1 SKA3 SPAG5 SPC25 STEAP1 STIL TACC3 TESPA1 TICRR TK1 TOP2A TPX2 TRAF3IP3 TRIP13 TROAP TTK UBE2C WDHD1 XRCC2 ZWINT

Column: elife-101619-supp1.xlsx-Table_D-Unnamed_32
Genes (79): ACTA2 ADAMTS17 ADGRD1 AOC1 AOC3 APBB2 ASF1B ATP5MG B3GNT7 BMP5 C11orf96 CAVIN3 CCDC51 CCL2 CD14 CD151 CDK5 CDKL2 CHEK2 CLDN5 CRACR2B DSC3 F10 FCN3 FEZF1 FGA FGG FLT4 FNDC3A FSTL3 GALNT2 GGTLC1 HOGA1 HSPB7 IL11 ISM2 ITGA3 ITGB6 JPH1 KBTBD7 KRR1 LGI2 LONRF3 MACROD2 MBNL2 MMP28 MSR1 MYADM NEK6 NOL12 NT5E PAPPA PCDH1 PCDHGA12 PCYOX1L PDLIM3 PKIG PKNOX2 RGS3 RIPOR1 RNF8 SACK1D SEMA3B SERPINE1 SGCA SLC9A9 SMAD7 SNAI1 SNX29 SOD3 TCF21 TENT5A TIMM8B TMEM217 TMEM92 VAV2 WDR83OS WWP2 ZNF589

Column: elife-101619-supp1.xlsx-Table_D-Unnamed_34
Genes (446): A2M ABCA3 ABCC5 ABCC9 ACTG2 ACVRL1 ADAMTS12 ADAMTS16 ADAMTS17 ADAMTSL2 ADD1 ADGRA2 ADGRD1 ADORA1 AEBP1 AGER AGR3 AGTR1 AGTR2 ALOX5 ANGPTL1 ANKRD1 ANTXR2 ANXA6 AOC3 AP1G1 APBB2 APCDD1L APOH AQP1 AQP4 AREG ARHGAP40 ARHGAP44 ARHGEF40 ARMC9 ARMCX5 ASF1B ATP10A ATP11A ATP5MG ATP6V1F AXL BCL6B BGN BHMT2 BMP2 BRIP1 C11orf96 C16orf89 C1QA C1QB C1QC C2orf42 C3 C4BPA C5AR1 CA4 CACNA1C CACNA2D2 CALD1 CAVIN3 CBX1 CCDC138 CCDC177 CCDC51 CCDC68 CCDC69 CCDC80 CCN1 CCNJL CCR1 CCRL2 CD14 CD151 CD209 CD248 CD4 CD93 CDC25A CDC42EP5 CDH5 CEACAM6 CEBPB CENPM CHAC2 CHAF1A CHEK2 CHRDL1 CLCN2 CLDN18 CLDN5 CLEC11A CLIC3 CLIC5 CLMP CNN1 CNRIP1 COL10A1 COL16A1 COL1A1 COL1A2 COL3A1 COL4A1 COL4A2 COL5A1 COL5A2 COL8A1 COLEC12 COX7A1 CREB3L1 CRIP2 CRISPLD2 CRTAC1 CRYBB1 CRYBB3 CSDC2 CSF1R CSF2RA CXXC5 CYP1B1 CYP4B1 CYTH4 DAAM2 DACT1 DACT3 DCDC2 DCHS1 DCN DDR2 DDTL DENND2A DLC1 DLL4 DMRT2 DNAJC3 DPP4 DPY19L2 DSG3 ECE2 ECSIT EDNRA EFEMP2 EHD1 EMILIN1 ENG EREG EVA1A EWSR1 F10 F13A1 FAM32A FAM78A FARSA FBLN2 FBN1 FBXO2 FCGR2A FCGR3A FGA FGD5 FGF7 FGG FLRT3 FLT1 FMOD FN1 FOLR1 FOLR2 FPR3 FSTL3 GAS6 GDAP1 GFPT2 GGTLC1 GIPC3 GJA5 GKN2 GLIS2 GMFG GNB3 GOLGA2 GPIHBP1 GPR132 GPR34 GPRC5A GREM1 HAS2 HAUS8 HELLS HEPH HEYL HGF HIC1 HLX HNF1B HP HSPB7 IGDCC4 IL11 INHBA IRAG1 IRX1 ISLR ITGA11 ITGA8 ITGB3 ITGB6 ITGBL1 ITPR2 JAM3 KANK2 KBTBD6 KCNK3 KCNMB1 KCNQ1 KHDC4 KIF15 KLF2 KLHL13 KNTC1 LAIR1 LAPTM5 LAT2 LDB2 LGALS1 LGI2 LILRB3 LIPA LMO3 LMOD1 LONRF3 LOXL2 LPL LRRC25 LRRC32 LRRK2 LRRN4 LTBP2 LY86 MACROD2 MCCC1 MED12L MFAP4 MICAL2 MLPH MMP19 MMP2 MMP28 MNDA MPHOSPH10 MRC2 MRGPRF MS4A4A MS4A7 MUC1 MXRA8 MYADM MYCT1 MYL9 MYO1G NACC2 NAPSA NDNF NDUFB1 NFE2L2 NFYB NHERF1 NHERF2 NKX2-1 NNMT NOL12 NOTCH4 NOVA2 NPPC NRGN NT5E ORM2 OTX1 P4HA3 PAPPA PARPBP PARVA PCDH12 PCDHGA12 PCOLCE PDE1A PDE1B PDE2A PDE3A PDGFRA PDGFRB PDLIM3 PDLIM7 PEBP4 PECAM1 PEG3 PGC PIEZO2 PKNOX2 PKP1 PLA2G1B PLA2G5 PLEKHF1 PLK3 PLN PLXND1 PMEPA1 PMP22 PNMA2 PODN POSTN PSKH1 PTGDS PTGER1 PTGIR PTGIS PTH1R PTP4A2 PXN RARRES2 RASA3 RASL12 RCAN2 REM1 RFLNA RGL3 RGN RGS3 RIPOR1 RNASE6 RNASEH2A ROBO4 RORC ROS1 RRAS SAMD11 SAMD14 SCARF2 SCGB3A2 SCN7A SCTR SEC14L6 SEMA6B SEMA7A SERPINA1 SERPINE1 SFRP2 SFTA2 SFTPA1 SFTPA2 SFTPB SFTPC SFTPD SH2D3C SH3TC1 SIGLEC1 SIGLEC9 SIRPB2 SLC16A4 SLC22A31 SLC31A2 SLC34A2 SLC35G1 SLC46A2 SLCO2B1 SMAD7 SMPDL3A SNAI1 SNRPG SOD3 SOX18 SPARC SPI1 SPON1 SRGN SRRM5 SSC5D SSTR1 ST6GALNAC5 ST6GALNAC6 STAB1 STAC2 STARD13 STARD8 SUZ12 SYDE1 SYNC SYNE1 SYNE3 TAGLN TBX5 TCF21 TGM2 THBS1 THBS2 THEMIS2 THY1 TIE1 TIGD3 TIMM29 TIMP2 TIMP3 TIPE2 TLR8 TM6SF1 TMEM119 TMEM125 TMEM204 TMEM255B TMEM273 TMEM92 TMPO TNFRSF12A TNFSF12 TNNC1 TP63 TREM1 TREM2 TRIR TRPV2 TSPAN18 TSPAN4 TUBB3 TXNDC5 TYROBP USP11 USP39 VASN VEGFC VGLL3 VIM VRK1 VSIG4 VSTM4 VWA2 WNT2 WSCD1 XAGE2 ZCCHC24 ZEB2 ZNF280C ZNF423 ZNF521 ZNF589 ZNF711

Column: elife-101619-supp1.xlsx-Table_D-Unnamed_36
Genes (110): AAK1 ACAD10 ACOT13 AFDN AGAP1 AHDC1 AHNAK ALOX5AP ANKRD13A ANKS6 ARHGEF17 ARRDC3 BATF2 BICRA BLOC1S1 CAAP1 CD38 CD3G CLEC5A CUX1 CXCL11 CXCL13 DAGLB DCTN1 EBPL ECE1 EML2 EPS8 ERBB2 ETV7 EXOC6B FAM120B FBXL20 FCGBP FOXJ2 GLIS2 GRAMD4 GRK2 GTF2F2 HCFC2 HIF1AN ITPKC JUNB KAT7 KCTD11 KDM2A KIZ LAMTOR5 LATS2 LPIN3 LTV1 MAGOHB MAPKBP1 MEOX2 MIDEAS MIOS MMP17 MRS2 MTCL2 MYO18A NDRG3 NDST1 NFIL3 NOL7 NUMB NUMBL PC PCNX3 PEX3 PFDN6 PI3 PLPPR3 PLXNA1 PLXNB2 PPL PSMG2 RB1 RIPK4 RPS6KA1 RPS6KA2 RUNX1 SASH1 SBF1 SCN4B SELENOH SLAMF7 SLC25A30 SORCS2 SRFBP1 STARD13 SUGT1 TBC1D22A TBP TENT2 TEX261 TIMM8B TMEM127 TMEM14B TMEM181 TMOD2 TOM1L2 TPCN2 TRMT112 USP35 UTP14C VPS36 WNK1 WTAP ZNF337 ZSCAN16

Column: elife-101619-supp1.xlsx-Table_D-Unnamed_38
Genes (424): ABHD2 ABT1 ACACA AFDN AGAP1 AGFG1 AIM2 AKAP11 AKAP13 ANKFY1 ANKMY1 ANKRD52 ANKS6 ANKZF1 AP2A1 AP5Z1 APAF1 APOBR APOL6 ARAP1 ARHGAP19 ARHGAP35 ARHGEF17 ARID1B ARMH3 ASXL1 ATAD3B ATG9A BATF2 BAZ2A BCL2L2 BECN1 BICD2 BLCAP BLOC1S1 BLTP1 BLTP2 BRD1 BTAF1 BTRC C16orf54 C6orf120 CACNA2D4 CASC3 CASTOR2 CBFA2T2 CCDC9 CCR2 CD2 CD27 CD300C CD3E CD79A CD96 CDADC1 CDC14B CELSR1 CELSR2 CEP120 CGN CHD6 CHST12 CHUK CLCN6 CLEC16A CLEC5A CNNM4 COG3 COL16A1 COL5A2 CRY2 CSF1R CSNK1G3 CTDSP2 CUL3 CUX1 CX3CR1 CXCL10 CXCL11 CXCL13 CXCL9 CXCR6 DCTN1 DDX60 DGKZ DLG5 DMWD DNAAF5 DNAJA1 DNAJC5 DOT1L DTWD2 DYNC1LI2 EGR1 EP400 ERBB2 ERC1 EXOC6B EZH1 FAM120B FAM216B FAN1 FBXL18 FBXL20 FBXO11 FBXO31 FCGBP FKBPL FLII FLNB FNDC3A FOSL2 FOXJ2 FOXK1 FOXO1 FOXP3 FSCN2 GALNT15 GARRE1 GBF1 GBP1 GBP4 GBP5 GCC1 GGNBP2 GIGYF2 GIMAP7 GIT2 GLIS2 GMEB2 GNA15 GOLGA3 GPALPP1 GPATCH8 GPR171 GPR84 GRK2 GTF2F2 GZMB HABP4 HBS1L HECTD4 HERC1 HIF1AN HLA-DOB HPGDS HSPG2 HTT ICOS IGF2R IGFBP4 IL18BP IL21R IL2RG INPPL1 INTS1 INTS6 IQSEC1 IRF4 ISG20 JAK1 JCHAIN JRK KATNA1 KCTD11 KCTD7 KDM2A KDM3A KDM5B KIFC3 KMT2B KMT2C KMT2D KPNA3 LAMA5 LAMB2 LAMTOR5 LATS2 LILRA2 LMTK2 LOC102723407 LRCH1 LRP1 LRP10 LSM2 LSP1 LUZP1 MADD MAP3K4 MAPKBP1 MARF1 MAVS MCUR1 MED1 MED13L MED4 MGA MIDEAS MIOS MLLT6 MLXIP MNT MOB1A MRS2 MTCL2 MYL12B MYO18A MYO1D MYO9A NCBP3 NCOA3 NCOR2 NDST2 NDUFA10 NDUFV2 NEURL4 NFAT5 NOL4L NOL7 NOTCH2 NUAK1 NUFIP1 NUFIP2 NUP98 OASL OGA OSBPL5 P2RY8 PACS1 PAK4 PC PCMT1 PCNX1 PCNX3 PDCD11 PDCD1LG2 PDCD2 PDE2A PDS5B PEAK1 PFDN6 PFKL PHF12 PHF20 PHRF1 PI4K2A PIEZO1 PIGS PINK1 PIP5K1C PJA2 PKD1 PLA2G2D PLAA PLEC PLEKHG3 PLEKHM2 PLXNB2 PMS2 POFUT1 POLR1A PPFIA1 PPIP5K2 PPP1R3C PPP6R2 PPP6R3 PRDM10 PRKD2 PRR12 PTCD2 PTCH1 PTPN1 PXDN PXN R3HCC1L RAB11FIP5 RAI1 RALGAPB RBAK RBM19 RBM39 RETREG3 RIN2 RIPK4 RNASEL RNF111 RNF20 RNF216 RUNX1 RUSC2 SAMD4B SAMD9L SAP30L SASH1 SBF1 SCAF8 SEC16A SELENOH SELL SERTAD2 SETX SF1 SH3PXD2A SHPRH SIGLEC9 SIK2 SIK3 SLAMF6 SLAMF7 SLC25A25 SLC25A30 SLC9A1 SLPI SMARCC2 SMCR8 SNED1 SNRPD1 SOCS5 SON SP140 SPEN SPG11 SPRED3 SPTBN2 SRGAP2 SSH1 STAB1 STAT5B STK35 STRADA STX11 SUCLA2 SUFU SUGT1 SUN1 SUPT5H SUPT6H SVEP1 SVIL SZT2 TAB2 TAF1 TAOK1 TAP1 TBC1D20 TBC1D2B TBP TCF20 TCP1 TCP11L2 TCTN3 TEAD1 TET3 TEX261 TGFBR1 TGFBR2 TGOLN2 TIMM10 TM9SF3 TMCC1 TMED7 TMEM127 TMEM131 TMEM181 TMEM242 TMEM258 TMIGD3 TNS1 TOM1L2 TP53BP1 TPCN1 TPCN2 TPT1 TRABD TRAPPC10 TRIM13 TRIP12 TSPAN9 TSTD2 TTC7A TUBGCP6 TULP4 UBD UBE2G2 UBE2L6 UBE2Z UBE3B UBR4 ULK1 UNC5B UQCC2 URB1 USF3 USP30 USP34 UTP14C VPS13B VWA8 WAPL WASF2 WDFY2 WDR27 WTAP XPC ZBED4 ZBP1 ZBTB21 ZBTB34 ZBTB4 ZCCHC14 ZDHHC7 ZER1 ZHX3 ZKSCAN1 ZMYM2 ZNF12 ZNF316 ZNF335 ZNF407 ZNF526 ZNF618 ZNF81 ZSCAN16 ZSCAN29

Column: elife-101619-supp1.xlsx-Table_D-Unnamed_40
Genes (154): ALG11 ANKIB1 ANLN ARAP2 ASPM ATP13A3 ATP5F1D ATP7A ATR B3GALNT2 BIRC6 BUB1 CACNA2D2 CCDC106 CCDC88A CELF3 CENPE CENPF CENPI CEP295 CHD1 CHGA CHGB CLIP3 CRYBA2 CSNK1A1 CTDSPL2 DCUN1D1 DEPDC1 DLGAP5 DNAJC13 DOCK7 DUS1L DUSP26 EMC10 FAAP20 FANCI FBXL15 FEV FKBP8 FRYL G2E3 GNAO1 GNL3L GOLGB1 H1-2 H2AC13 H2BC11 H2BC18 H2BC5 H4C8 HDAC10 HDGFL2 HEATR1 HECTD1 INA INTS6 ITGB1 ITSN2 JMJD1C KIF14 KIF18A KIF20A KIF20B KIF23 LSM7 LTN1 MBD3 MFAP3 MKLN1 MT-CO1 MT-CO2 MT-CYB MT-ND1 MT-ND2 MT-ND4 NBEAL1 NCAPG NDUFS7 NFAT5 NUFIP2 OPA1 OSBPL8 PAXX PCSK2 PDS5A PHC3 PIK3C2A PIN1 PNPLA6 POLQ POMK PRKDC PRMT3 PTGES2 QSER1 RAB11B RAI2 RAPGEF2 RAPH1 REX1BD RFX6 RIF1 RIMBP2 RLF RNF167 RNF169 RO60 SBF2 SCG2 SGO1 SGO2 SGTA SLC25A11 SLC39A3 SMC4 SMG1 SNRNP70 SPG11 SPPL2B SRFBP1 SSBP4 STRN TBC1D17 TIMM13 TMCC2 TMF1 TMPPE TPX2 TRAF6 TUT7 UBE3A UBR4 UBXN6 USP20 USP24 USP25 USP37 WDFY1 WDR18 WDR24 XAB2 XRN1 ZBED6 ZBTB38 ZBTB41 ZNF148 ZNF414 ZNF460 ZNF580 ZNF644 ZNF653 ZNF678 ZNF770

Column: elife-101619-supp1.xlsx-Table_D-Unnamed_42
Genes (277): ABCC8 ABHD8 ACAP2 ACTL6B ADAM17 AFF4 AHCTF1 AKT1S1 ALG11 ALKBH7 ALMS1 ANAPC1 ANAPC2 AQR ARFGEF2 ARID2 ASCC3 ASH1L ASPM ASPSCR1 ATAD2B ATP13A3 ATR ATRX ATXN7 BACH1 BAZ2B BIRC6 BOD1L1 BRAT1 BRWD3 BTBD2 BUB1 C19orf25 CALY CAND1 CCDC171 CCSER2 CDC34 CELF3 CENPA CENPE CENPF CEP170 CEP295 CEP350 CFAP410 CHD1 CKAP2L CLASRP CLPP COPE CPLX2 CRYBG3 CSNK1A1 DENND4C DLGAP5 DNAJC13 DOCK7 DOHH DPP6 DPP7 DYNC1LI2 EEA1 EMSY ERCC6L FAAP20 FBXL15 FEV FGD1 FNDC3B FXR2 FXYD6 G2E3 GANC GCK GNL3L GOLGB1 GPATCH2 GPS1 H1-2 H2AC11 H2AC13 H2BC17 H3C10 HAPSTR1 HDAC10 HDGFL2 HEATR5B HECTD1 INO80D INSM1 INTS6 ITCH JMJD1C KCNH6 KDM5A KIAA0825 KIF14 KIF15 KIF18A KIF20B KIF23 KIF4A LATS1 LRRC58 LTN1 MACF1 MAN2A1 MAP2K2 MAP2K7 MAP3K2 MARCHF7 MBD5 MED13 MED16 MGA MIS18BP1 MKLN1 MORC3 MRPL12 MT-ATP6 MT-CO1 MT-CO3 MT-ND1 MT-ND2 MT-ND3 MT-ND4 MTR MYO9A NBEAL1 NCAPG NCOA2 NCOA3 NDUFA11 NDUFS7 NEMF NF1 NFAT5 NFKBIL1 NIPBL NOL4 NPAT NPDC1 NRIP1 NUFIP2 OSBPL8 P3H3 PAXX PCSK2 PHACTR2 PHC3 PHF3 PHIP PIAS4 PIK3CA PIK3R4 PLEKHM3 PLK4 POFUT3 POLA1 POLK POMK POU2F1 PRC1 PRKDC PRR22 PTOV1 PTPN4 PTPRN QSER1 RAB11B RAB3C RAB3GAP2 RAB4B RAPGEF2 RB1CC1 RC3H1 REL REST RIC1 RICTOR RIF1 RLF RLIM RNF126 RNF168 RNF169 RO60 ROCK2 RPAP2 RPE RTL5 SBF2 SCAF1 SCAF11 SCAND1 SCG3 SCG5 SCGN SELENOO SETX SF3A2 SGMS2 SGO2 SGTA SH3GLB2 SHPRH SIRT6 SLC25A11 SLC35F5 SLC6A4 SMG1 SNAP91 SNRNP70 SRFBP1 SSBP4 SSTR3 STAG1 STK11 STRN SVOP SYT4 TAOK1 TASOR2 TBC1D17 TICRR TMCC2 TMEM259 TMEM63C TMPPE TOP2A TP53I13 TRAF6 TRIM33 TRIP12 TRPM7 TRPS1 TTR TUT7 UBE4A UBR1 UBR5 UBXN6 UCKL1 UGGT1 USF3 USP24 USP34 USP37 USP9X UTRN VCPIP1 VPS13B VPS13D WASHC4 WDHD1 WDR43 WRN XRN1 ZBED6 ZBTB11 ZBTB20 ZBTB38 ZBTB41 ZNF148 ZNF207 ZNF358 ZNF414 ZNF580 ZNF628 ZNF638 ZNF644 ZNF653 ZNF688 ZNF770 ZNF853

Column: elife-101619-supp1.xlsx-Table_D-Unnamed_44
Genes (102): AFG2B B4GALNT4 C1orf52 C7 CDK5RAP1 CFAP157 COPRS CPLX1 CTH DDX56 DNAJC9 DUSP12 EMC6 ERVK3-1 GAS2 GATA6 GLIS1 GMIP GOLM1 GTPBP3 HAUS8 HELLS HINFP HNRNPDL HSF4 IFT80 INO80C INO80E IRF3 KCNC3 KHDC4 KIN KRABD4 LAMP2 LIN37 LMNB2 LMNTD2 LSM7 LUC7L3 MAMDC4 MDM4 MINK1 MIS18BP1 MITD1 MPG MRPL40 NAT9 NOAZFP NOX1 NSMCE4A NUDT13 NUP58 OFD1 ORC2 PABIR2 PIGA PIGL PPP5C PRPF39 PRSS27 PVR RBM25 RIOK3 RNF168 RNPC3 SPAG16 SPMIP4 SPPL2B SRC SRSF6 STAP1 STEEP1 SUGP1 SYNJ1 TBL1Y TGDS TMEM221 TRMT13 TRNAU1AP TSLIG3C UBE2G2 UPF3B VCPKMT VN1R1 VPS29 WDR53 ZFPM1 ZGRF1 ZNF100 ZNF112 ZNF222 ZNF320 ZNF418 ZNF419 ZNF433 ZNF440 ZNF518A ZNF550 ZNF565 ZNF600 ZNF701 ZP1

Column: elife-101619-supp1.xlsx-Table_D-Unnamed_46
Genes (672): ABCB10 ABCE1 ABHD17B ABHD18 ABI1 ACADSB ACAP3 ACCS ACIN1 ACLY ACTG1 ADAMDEC1 ADAMTS17 ADGRV1 ADNP ADSS2 AEBP2 AFG2B AGAP3 AGAP6 AGFG1 AGPAT5 AIRIM AKAP10 AMMECR1L AMY2B ANKRD13C ANKS3 ANKZF1 APPBP2 AQP3 ARFGEF1 ARHGAP11A ARHGAP19 ARHGAP33 ARIH2 ARK2N ARL13B ARL6 ARMC8 ARMCX5 ARPP19 ASB6 ASNSD1 ATAD2B ATAT1 ATG16L2 ATG4B ATP13A3 AZIN1 BBS7 BCAS2 BCCIP BDH1 BEND5 BICDL2 BICRA BIRC2 BMS1 BNIPL BPNT2 BPTF BRD8 BRICD5 BTBD10 C11orf58 C12orf57 C18orf54 C1orf159 C1orf52 C2CD5 C2orf92 C3orf38 C5orf24 C6orf62 C9orf72 CACTIN CAND1 CASD1 CASP2 CC2D1A CCDC14 CCDC50 CCN2 CCNA2 CCNB2 CCP110 CCR7 CCT2 CD101 CDHR3 CDK17 CDK3 CDKN2AIP CENPO CEP135 CEP152 CEP44 CEP83 CEP95 CEP97 CEPT1 CFAP263 CGGBP1 CHCHD5 CHIC1 CIAO1 CIP2A CLCN5 CNOT2 CNOT6 COMTD1 CPSF6 CPT1B CREB1 CREBBP CREBZF CSNK1A1 CSNK1D CSNK1G3 CST3 CTBP2 CTR9 CUL1 CUL5 CXCL16 DBF4 DBR1 DCAF1 DCAF12 DCAF13 DCTPP1 DCUN1D1 DCUN1D2 DDX18 DDX46 DDX55 DDX56 DECR2 DEDD DEFB1 DERL1 DHX36 DIPK1B DIS3 DKC1 DMAP1 DMTF1 DNAJC9 DNMT3A DOC2A DPH2 DPH7 DR1 DSTYK DUS3L DUSP11 DYNC1LI1 E2F3 E2F6 E4F1 ECD EED EIF5 EMG1 EMSY ERCC3 ERGIC1 ESCO1 ESF1 ESRP1 ETNK1 EXO5 EXOSC7 EXOSC9 FAF2 FAM111B FAM174B FAM193B FAM216A FAM3C FAM53A FAM76B FAM91A1 FANCM FAR1 FBXO44 FBXW7 FCGR2B FGFR1OP2 FGR FHL2 FIP1L1 FKTN FMR1 FNTA FOXN2 FRS2 FZD6 G2E3 G3BP1 G6PC3 GART GCFC2 GIGYF1 GK GKAP1 GMFB GNAI3 GPATCH2 GPATCH8 GPC2 GPM6A GRHL2 GRSF1 GSTCD GTF2H1 GTF3C3 GTF3C4 H2AX HAUS5 HDAC10 HEATR6 HEMK1 HLA-DOB HMCES HNRNPA2B1 HNRNPD HNRNPDL HNRNPH2 HNRNPLL HNRNPR HOOK1 HSCB HSPA13 HSPA14 HYPK IDUA IFT56 IL1RAP IL24 IL2RB INIP INO80E INTS11 INTS6 IPPK IQCB1 IRAK2 IREB2 ITGAM ITGAV JOSD1 KANSL2 KATNBL1 KCNAB3 KCTD2 KDM2B KDM5A KHDC4 KIAA1191 KIF18B KIF27 KIF3A KLB KLHL17 KLHL18 KMT2A KNOP1 KPNB1 KREMEN2 KRI1 L2HGDH L3MBTL1 LAMP3 LARP1B LCOR LDLRAD3 LENG9 LETMD1 LIG3 LILRB1 LIME1 LLGL2 LRIF1 LRP12 LRPPRC LRRC8E LTB4R2 LUC7L3 MAGOHB MAP1S MAP2K1 MAP4K3 MARS2 MBD4 MCMBP MDM4 MECR MED13 MED17 MED20 MED25 METTL14 METTL22 METTL2A MFSD8 MICALL2 MIEN1 MIGA2 MIMS1 MITD1 MKI67 MKRN2 MMGT1 MOB1B MOGS MOSMO MRE11 MREG MRPL1 MRPL19 MRPL38 MRPL58 MRPS22 MSH6 MSL2 MSS51 MTDH MTF2 MTHFD2 MTMR1 MXD3 MYNN MYSM1 NAA15 NAA25 NAA50 NADSYN1 NAGLU NAPB NARS1 NAT9 NBEAL1 NCBP1 NCBP2 NCOA2 NDUFB9 NEDD1 NEIL1 NF1 NFIX NIPA2 NKAPD1 NKRF NKTR NOAZFP NOC3L NOL8 NOLC1 NOXA1 NPEPL1 NPEPPS NRAS NSD2 NUDCD1 NUDT13 NUDT16L1 NUDT6 NUFIP2 NUP107 NUP160 NUP205 NUP210 NUP35 OASL P2RX2 PABIR2 PAK2 PAM16 PAN3 PARP14 PATL1 PAXBP1 PCF11 PCGF1 PER3 PEX11G PFDN4 PGS1 PHAX PHF20L1 PIK3AP1 PKIA PNN POGLUT1 POLR3E POLRMT POP1 PPAN PPM1D PPP4R2 PPP6R3 PRAF2 PRMT3 PRPF39 PRPF4 PRR22 PRRC1 PSPC1 PTCD3 PTGES3 PTK6 PTPN2 PWWP2A QSOX1 QTRT1 QTRT2 RAB14 RAB21 RAB33B RAPGEF6 RARA RASA1 RASL10A RBCK1 RBL1 RBM12 RBM12B RBM17 RBM39 RBM48 RBM4B RBM6 RC3H2 RCHY1 RCOR1 RDH13 RELB RFXAP RHOT2 RIF1 RIOK3 RIPK2 RMP64 RNF138 RNF169 RNF34 RNF6 RNPC3 RPAP3 RPS28 RPS6KB1 RPS6KB2 RSKR RUFY2 SACM1L SCAF4 SCAND1 SCYL2 SEC22A SEC23IP SEC24B SEC31B SENP7 SERINC1 SET SETD2 SF1 SF3B1 SFMBT1 SFPQ SFXN1 SGMS1 SHLD3 SHTN1 SIRT1 SLBP SLC15A4 SLC25A32 SLC36A4 SLC37A1 SLC3A2 SLC71A2 SLX4 SMAP2 SMARCAD1 SMG5 SMG8 SMNDC1 SNAPC4 SNRNP40 SNX18 SOAT1 SOCS3 SON SPAG1 SPATA20 SPIN3 SPRING1 SPTY2D1 SRFBP1 SRPK1 SRPK2 SRRM1 SRSF2 SRSF4 SRSF5 SRSF6 SRSF7 STAT1 STRN SUCLG2 SUZ12 SYT1 TAF4 TAF4B TAF5L TAF8 TATDN1 TBC1D23 TCN1 TEFM TELO2 TEX10 TEX264 TFAM TFCP2 TFPI TFPI2 TGS1 THAP6 THAP9 TIA1 TIMM23B TM9SF3 TMEM167B TMEM263 TMF1 TMX1 TNKS2 TOPBP1 TOR2A TP53I13 TPCN2 TRAPPC10 TRAPPC11 TRIM52 TRIM58 TRMT11 TRMT61B TRMU TSLIG3C TTF1 TUSC2 TUT4 TWNK TXNL4A TYK2 TYSND1 U2SURP UBA5 UBAP1L UBE2B UBE2D3 UBE3C UBN2 UBQLN1 UCKL1 UHMK1 USO1 USP12 USP21 USP38 USP42 USP53 UTP14A UTP25 UVRAG VARS2 VBP1 VEZT VHL VPS37B VTA1 WASF3 WASHC4 WDCP WDR11 WDR12 WDR3 WDR43 WNK1 XPA XPO1 XPOT YEATS2 YTHDC1 ZBTB11 ZBTB2 ZBTB34 ZBTB35 ZBTB43 ZBTB6 ZC3H15 ZC3H7A ZCCHC10 ZCWPW1 ZDHHC17 ZDHHC21 ZFP30 ZGRF1 ZHX1 ZMYM5 ZNF107 ZNF124 ZNF134 ZNF143 ZNF148 ZNF155 ZNF17 ZNF189 ZNF200 ZNF224 ZNF233 ZNF234 ZNF235 ZNF280B ZNF283 ZNF329 ZNF337 ZNF416 ZNF418 ZNF430 ZNF431 ZNF45 ZNF468 ZNF484 ZNF493 ZNF518A ZNF525 ZNF529 ZNF548 ZNF550 ZNF551 ZNF567 ZNF587B ZNF598 ZNF616 ZNF621 ZNF630 ZNF654 ZNF665 ZNF675 ZNF677 ZNF691 ZNF700 ZNF707 ZNF714 ZNF721 ZNF746 ZNF76 ZNF776 ZNF780B ZNF782 ZNF79 ZNF800 ZNF92 ZNHIT6 ZRANB2 ZSCAN25 ZSCAN9

Column: elife-101619-supp1.xlsx-Table_D-Unnamed_48
Genes (66): ABCA8 ACVR1 ADAMTS6 ADPRH ANGPT2 ANKRD6 ARHGAP28 BASP1 BCHE BEX4 BICC1 CDC37 CDH6 CHST1 CMTM3 CNTN1 COLEC12 CSK CXCR4 DGKQ DYNC1I1 EBF4 EDNRA EGFLAM EZH2 FAM180A FAM20A GJA1 GPR173 GPR176 GSDME GUCY1A2 HTRA3 ITGAV LBH LRCH2 MDGA1 MFAP2 MID2 NCLN NRP1 P4HA3 PCDHB2 PCDHB5 PCDHB6 PDE1B PIDD1 PLCXD3 PYGO1 RAI14 RECK RGS4 RND2 RNF217 SGCE SLC16A7 SLC2A3 SORCS2 SVEP1 TCEAL7 TCF7L1 TDRP VCAN ZFHX4 ZNF662 ZNF677

Column: elife-101619-supp1.xlsx-Table_D-Unnamed_50
Genes (359): A2M ABCA6 ABCA8 ABCA9 ABI3BP ACVR1 ADAM23 ADAM33 ADAMTS10 ADAMTS2 ADAMTSL3 ADH1B ADHFE1 ADRB2 AEBP1 AFF3 AFF4 AKT3 AMPH ANGPT1 ANGPTL2 ANKRD33B ANKRD50 ANKRD53 ANKRD6 ANTXR1 AP1M1 AR ARHGAP1 ARHGAP20 ARHGAP31 ARMCX1 ARMCX2 ARMH4 ARSB ATP1B2 ATP8B2 AXL BASP1 BGN BHMT2 BICC1 BMP6 BNC2 BOC BTBD19 C1QTNF2 C1QTNF7 C5AR1 CALD1 CALHM5 CAV1 CD109 CD33 CD59 CDH11 CDK1 CDK14 CDO1 CENPI CFH CHRD CHRDL1 CHSY3 CHTF18 CLDN11 CLIP3 CLMP CNRIP1 CNTN4 COL10A1 COL14A1 COL1A2 COL5A1 COL5A2 COL6A2 COL8A1 COL8A2 CPE CPED1 CPNE8 CPZ CYBRD1 CYTH4 DCLK1 DCN DDR2 DSE DSEL DYNC1I1 DYNC2H1 DZIP1 EBF2 ECM2 EDA2R EDNRA EFEMP1 EFEMP2 EGFLAM EHD3 ELOVL2 EML1 EPHA7 EVC2 FAM107A FAM13C FAM180A FAP FAT4 FBLN5 FBN1 FBXL7 FCN1 FERMT2 FEZ1 FGF10 FGF7 FIBIN FLRT2 FN1 FNDC1 FNDC3B FRMD6 FSTL1 FXYD1 GAK GALNT15 GALNT16 GALNT17 GAMT GAS1 GFPT2 GFRA1 GGT5 GHR GJA1 GLI1 GLI3 GLIPR1 GLIPR2 GLP2R GLRB GNB4 GNG11 GPR162 GPR173 GPR176 GPR183 GPRASP1 GRID1 GUCY1A2 GUCY1B1 HACD4 HCFC2 HDGFL3 HEG1 HGF HMCN1 HMCN2 HSPB2 IFFO1 IGF1 IGFBP5 IL1R1 IRAG1 ISLR ITGA11 ITGA9 ITGAV ITGB1 ITIH5 JAM2 JAM3 KEAP1 KIRREL1 KIT LAMA2 LAMA4 LBH LDLRAD4 LHFPL6 LHX6 LMNB2 LOX LRCH2 LRRN4CL LUM MAP6 MCC MELK MFAP4 MFGE8 MICU3 MPDZ MSC MSH2 MSRB3 MXRA8 MYO5A MYOCD NACAD NAP1L2 NAP1L3 NASP NCAPD3 NCAPG2 NDN NECAB1 NEGR1 NFASC NID2 NLGN4X NOVA1 NOX4 NPTX1 NR2F1 NR3C1 NREP NRP1 NRP2 NTM NUAK1 NUDT11 OGN OLFML1 P2RY14 PABPC4L PAPLN PCDHB4 PCDHB5 PCDHB6 PCDHGB6 PCDHGB7 PDCD1LG2 PDE1A PDE1B PDE7B PDGFRB PDZD4 PEG3 PKD2 PLCXD3 PLEKHO2 PLPPR4 PLXDC1 PLXDC2 PLXNC1 PODN POLQ POLRMT POMC POSTN POU6F1 PRKD1 PRKG1 PRRX1 PTGFR PTPRM PYGO1 QKI RAI14 RANGAP1 RASGRF2 RASSF2 RASSF8 RBMS3 RECK RERG RFTN1 RGS4 RNF150 RNF180 RNF217 RNLS RSPO1 RTL8B RUNX1T1 S1PR1 SALL2 SCN1B SCN4B SCUBE2 SELP SELPLG SERPINE1 SETBP1 SFRP4 SGCE SGO2 SH3BP1 SIRPB2 SLC22A17 SLC24A3 SLCO2A1 SLIT3 SMARCA4 SMC2 SNAI2 SNX29 SORCS2 SPARC SPON1 SRPX2 SSPN ST6GALNAC3 STARD9 STEAP4 STON1 STUM SULF1 SV2A SVEP1 SYNE1 SYPL2 TACR1 TBC1D31 TCEAL7 TCF21 TCF4 TCF7L1 TCN2 TDRP TENM4 THBS1 THOP1 THY1 TIMP2 TMCC2 TMEM100 TMEM178A TMEM47 TRIM6 TRO TRPC1 TTC28 TTYH2 TUB TYRP1 USP51 VCAM1 VGLL3 VIPR2 VSTM4 WNT2B ZEB1 ZEB2 ZFHX4 ZFP28 ZFPM2 ZIK1 ZNF334 ZNF354C ZNF367 ZNF423 ZNF471 ZNF521 ZNF626 ZNF662 ZNF677

Column: elife-101619-supp1.xlsx-Table_D-Unnamed_54
Genes (330): ABCC11 ACKR3 ACVR1 ADAM22 ADAMTS5 ADAMTS9 ADRA1B AGPAT4 AKR1C3 ALDH1L2 ANGPT2 ANTXR1 ANXA1 AP1M2 ARAP1 ARL4A ARMCX6 ASPNAT BID BMP1 C14orf119 C3 C3orf52 CALCOCO1 CALM2 CCDC102B CCDC148 CCND2 CCNI2 CD47 CD63 CD9 CDH3 CEP250 CERS5 CFB CHI3L2 CHSY3 CILP CKS1B CLDN1 CLDN10 CLDN2 CLU CNN1 COL26A1 COL6A1 COPZ2 CPNE3 CPOX CPZ CTF1 CTSH CTXND1 DAB2IP DACT1 DACT3 DDIT4L DDO DHRS3 DOC2B DOCK9 DOK4 DTX4 DYNC1I2 E2F1 ECRG4 EPPK1 FAAH2 FAAP24 FADS1 FAF1 FAM111B FAM124A FAM171B FAS FGF7 FHL2 FIBIN FLRT3 FNDC4 FOXC1 FYN GALNT7 GANC GAS1 GASK1A GHR GINS2 GJB4 GLT1D1 GLTP GPM6B GPR108 GPR132 GPT2 GPX4 GTF2E2 HDDC2 HECTD3 HERC6 HEY2 HNRNPA1L3 HPGD HTRA3 HYAL2 ID3 IFI35 IKBKE INHBB INPP5K ISCA2 ISOC1 ITGA10 ITGA5 JAM3 KAZALD1 KCNK15 KIAA2013 KL KLK10 KLK12 KLK5 KLK7 KLRB1 LASP1 LCMT1 LIPH LMO4 LNPK LPAR5 LRG1 LRRC8C LRRTM1 LY6D LY6E MAMLD1 MAP1A MAP3K1 MAPK12 MAST3 MED20 MEIS2 METAP1D MFAP3L MMP17 MPZL3 MREG MRPL14 MSRA MSX1 MSX2 MUC20 MYL12B NAB2 NAP1L4 NDUFS5 NIPAL3 NKRF NOD1 NPAS3 NPC2 NR2C2AP NRCAM NRXN2 NUP188 NXN OSER1 P4HA3 PAPSS2 PARP14 PCDHB4 PCDHGB6 PCLO PCOLCE2 PDLIM3 PHACTR3 PHTF2 PIGZ PIM3 PITPNC1 PLAAT1 PLAAT3 PLAG1 PLAGL1 PLEKHA4 PLEKHG4B PLEKHH3 PLXNC1 PNMA2 PNPLA5 POPDC3 POU2F3 PPAT PPP1CA PPP1R1A PPP1R3G PRDM1 PRICKLE1 PRKAB2 PROC PROS1 PRR15 PSMB1 PSMB8 PSME1 PTH1R PTHLH PTK2B PTPRE PTX3 PVR PWWP3B RAB34 RABGGTA RAC3 RAPH1 RARG RASGEF1A RASL11B RBPJ RDH5 RETREG2 RNF122 RNF181 RNFT1 ROR2 RRP1B RSPO4 RTP4 RXRG SALL4 SARNP SATB2 SBSPON SCARA3 SCG5 SCGB2A1 SDC3 SDC4 SEL1L3 SEMA3F SEMA6B SH2D3A SH3GLB2 SHE SHFL SHROOM4 SIPA1L2 SIX4 SLC11A1 SLC19A1 SLC24A3 SLC2A4RG SLC37A1 SLC6A8 SMAD1 SNAI1 SNX22 SP110 SPATA9 SPMIP8 SPNS1 SPOCK2 SPTAN1 SQLE SRL SRP68 SSTR3 ST3GAL5 STARD4 STAT6 STC1 STRADB STXBP2 SUGCT SUSD2 SV2A SYNDIG1 TAF1A TAX1BP3 TBX15 TCERG1L TDRD9 TGFA TGFBR3 THBS4 THRSP THYN1 TIMP3 TIMP4 TM4SF4 TMEM134 TMEM215 TMEM41A TMEM45A TMEM63C TMEM98 TMIGD3 TMT1B TNFRSF12A TNFRSF19 TNFRSF1A TNN TRIM14 TRIM21 TRIM45 TSC22D1 TSPAN2 TUSC3 UBA1 UBE2QL1 UBTD1 UBXN1 UNC119 VAMP8 VASN VPS13B WNT10A XKRX ZBTB21 ZBTB35 ZCCHC12 ZFPM2 ZNF275 ZNF430 ZNF560 ZNF600 ZNF736 ZNRF2

Column: elife-101619-supp1.xlsx-Table_D-Unnamed_56
Genes (86): ACAP1 ASS1 AURKA B4GALNT3 BATF BTLA C5AR2 C5orf34 CCL4 CD2 CD247 CD3D CD3E CDKN2A CIAO1 CLCN4 CLDN6 CMSS1 CST7 CTLA4 CTSW CXCR3 CXCR6 DAGLA DDA1 DKC1 DLGAP3 ELAPOR1 EPHB1 EPHB2 ESPL1 ESR1 FASLG GFRA4 GLIS2 GMPS GPR18 GZMA HERC5 HIF3A HOXA2 ICOS IGSF1 IGSF6 IHH IL20RA KCNK6 L1CAM LMO3 LRRC26 LTA MIX23 MLPH MSX1 MTFR2 MYDGF NCOR2 NKG7 NOL4L PDCD1 PLPP2 PLSCR1 PSTPIP1 RNF213 RPP40 RSPO4 SCGB2A1 SCGB2A2 SIRPG SLC25A35 SLC38A1 SLC47A1 SPDEF SRARP TAF4B TBC1D31 TEKT4 TFF3 TIGIT TMEM259 TRPM4 TUBB4A VMAC ZAP70 ZG16B ZNF683

Column: elife-101619-supp1.xlsx-Table_D-Unnamed_58
Genes (186): ANAPC4 APBB1IP APOBEC3H ARHGAP9 B4GALNT3 BATF BIN2 BUB1 C11orf97 C5AR2 C5orf34 C9orf152 CAPN5 CAPS CCL4 CCL5 CCNO CCR2 CCR5 CCT4 CD2 CD247 CD27 CD37 CD3D CD3E CD3G CD48 CD5 CD52 CD6 CD7 CD8A CD96 CDHR4 CEACAM1 CEBPZ CENPA CFAP73 CFAP77 CIBAR2 CIMIP1 CMPK2 CMSS1 COA7 CORO1A CSE1L CTLA4 CTSW CXCL9 CXCR3 CXCR6 DERL1 DNAAF1 DNAH12 DRC5 DTX3L E2F1 EFNB1 ELAPOR1 EPHB1 FAM167A FASLG FERMT3 GALNT10 GBP5 GEMIN5 GFRA4 GMPS GPR171 GPR18 GPRIN2 GZMA GZMB GZMH GZMK GZMM HOXA1 HOXA3 HOXA5 ICOS IGF2BP1 IHH IL12RB1 IL2RB IL2RG IL5RA IMMT IRF4 ITGAL ITK JAML KCNJ12 KIAA1549L KIF2C KLRB1 L1CAM LCK LCP2 LRRC26 LRRC46 LRRC71 LSP1 LTA MLPH MRPL3 MRPL47 MSH6 NCKAP1L NCOR2 NKG7 NLRC3 NOL4L OPA1 OTUD1 PDCD1 PIERCE1 PIGR PLPP2 PLSCR1 PNO1 POLQ POLR1B PPAT PRF1 PRKDC PRPS1 PSTPIP1 PTPN22 PTPN7 PTPRC PYHIN1 RASAL3 RHOH RLIM ROPN1L RSRC1 SACK1D SASH3 SAXO4 SCGB2A1 SCGB2A2 SCRN1 SEPTIN1 SERINC2 SH2D1A SIT1 SLA2 SLAMF1 SLAMF6 SLAMF7 SLC25A35 SLC47A1 SNTN SPDEF SPN SRARP STK11 STX18 TBX21 TFF1 TFF3 TGS1 TIGIT TMEM210 TMEM63C TOMM70 TOPBP1 TPX2 TRAF3IP3 TRIP13 TRPM4 TTK TUBB4A UBASH3A UMPS URI1 VMAC VWA3A VWA3B WAS WDR38 WIZ XPO5 ZAP70 ZNF683

Column: elife-101619-supp1.xlsx-Table_E-Table_E
Genes (10): ANXA6 CCDC80 CPXM2 DPYSL2 FMOD JAM3 LRRC32 MSRB3 PDLIM3 SCARF2

Column: elife-101619-supp1.xlsx-Table_E-Unnamed_1
Genes (8): CD3D CD3E CD52 CD79A CTSW CXCL9 HLA-DRA SPOCK2
